Paper: PMC10644539
Gene lists read by software from the paper's tables and supplementary files (Rummagene). Names were converted to human gene symbols, whatever the organism studied; row order is not kept.

Column: 12931_2023_2567_MOESM1_ESM.docx-0-Primers_for_RT-qPCR
Caption: primers were synthesized by Sangon Biotech (Shanghai, China) and were listed in Additional file **1**  Additional file 1: Summary of the primers and primary antibodies used in this study
Genes (5): HIF1A, CBS, GCH1, SCD, CREB1
